Source: Rummagene, which extracts columns of genes from supplementary tables. Genes are given as human symbols even where the study used another organism, and not in the table's order.

Genes (5): SPTLC1, SMPD1, SPTLC2, SMPD3, UGCG
Column: v1.xml-Table_6A-mRNA; v1.xml-Table_6B-mRNA; v1.xml-Table_6C-mRNA

Paper: PMC2952429
